Paper: PMC5865730
Source: Rummagene, which extracts columns of genes from supplementary tables. Genes are given as human symbols even where the study used another organism, and not in the table's order.

Column: pone.0194790.s001.docx-0-S1_Table_SmartGen_Whole_Exon_421_Gene_Cancer_Panel
Caption: targeted exome sequencing using the SmartGen 421 NGS gene panel (gene list provided in **S1 Table**)  SmartGen™ whole exon 421 gene cancer panel.List of genes included in the targeted exome sequencing panel.(DOCX)  Click here for additional data file
Genes (118): ABL1, ABL2, ACVR1B, ACVR2A, ADGRA2, AFF1, AKT1, AKT2, AKT3, ALK, AMER1, APC, AR, ARAF, ARFRP1, ARID1A, ARID2, ARNT, ASCL4, ASXL1, ATM, ATR, ATRX, AURKA, AURKB, AURKC, AXIN2, AXL, BAP1, BARD1, BCL10, BCL11A, BCL11B, BCL2, BCL2L1, BCL2L2, BCL6, BCL9, BCOR, BCORL1, CILK1, FOXO1, FOXP1, G6PD, GATA1, GATA2, GATA3, GDNF, GID4, GNA11, GNA13, GNAQ, GNAS, GPC6, GRIK3, GRIN2A, GSK3B, HCAR1, HCN1, HGF, HIF1A, HLF, HNF1A, HNF4A, HRAS, HSP90AA1, HSP90AB1, IDH1, IDH2, IGF1R, IGF2, IGF2R, IKBKB, IKBKE, IKZF1, IL2, IL21R, IL6ST, IL7R, PML, PMS1, PMS2, POT1, POU5F1, PPARG, PPP2R1A, PRDM1, PRKAR1A, PRKDC, PSIP1, PTCH1, PTEN, PTGS2, PTPN11, PTPRD, PTPRT, RAF1, RARA, RASA1, RB1, REL, RET, RHOH, RICTOR, RNASEL, RNF2, RNF43, ROS1, RPS6KA2, RPTOR, RRM1, RUNX1, RUNX1T1, SAMD9, SDHA, SDHB, SDHC, SDHD

Column: pone.0194790.s001.docx-0-S1_Table_SmartGen_Whole_Exon_421_Gene_Cancer_Panel_1
Genes (117): BCR, BIRC2, BIRC3, BLM, BLNK, BMPR1A, BRAF, BRD3, BTK, BUB1B, CARD11, CASP8, CBFB, CBL, CCND1, CCND2, CCND3, CCNE1, CD79A, CD79B, CDC73, CDH1, CDH11, CDH2, CDH5, CDK12, CDK4, CDK6, CDK8, CDKN1B, CDKN2A, CDKN2B, CDKN2C, CEBPA, CHEK1, CHEK2, CIC, CREBBP, EMSY, INHBA, IRF4, IRS2, ITGA10, ITGB2, ITGB3, JAK1, JAK2, JAK3, JUN, KAT6A, KAT6B, KDM5A, KDM5C, KDM6A, KDR, KEAP1, KIT, KLF5, KLF6, KLHL6, KRAS, LAMP1, LCK, LPP, LRP1B, LTF, MAGEA1, MAGI1, MALT1, MAML2, MAP2K1, MAP2K2, MAP2K4, MAP3K1, MAP3K7, MAPK1, MAPK8, MBD1, SETD2, SF3B1, SGK1, SH2D1A, SLIT2, SMAD2, SMAD4, SMARCA4, SMARCB1, SMO, SOCS1, SOX10, SOX11, SOX9, SPEN, SPOP, SRC, STAG2, STAT3, STAT4, STK11, STK36, SUFU, SYK, TAF1, TAF1L, TAL1, TBX22, TCF12, TCF3, TCF7L1, TCF7L2, TCL1A, TET1, TET2, TFE3, TGFBR2, TGM7, TLR4

Column: pone.0194790.s001.docx-0-S1_Table_SmartGen_Whole_Exon_421_Gene_Cancer_Panel_2
Genes (103): CCN6, CRKL, CRLF2, CRTC1, CSF1R, CSMD3, CTCF, CTNNA1, CTNNA2, CTNNB1, CYLD, CYP2C19, CYP2D6, DAXX, DCC, DDB2, DDIT3, DDR1, DDR2, DICER1, DNMT3A, DOT1L, DST, EDNRB, EGFR, EML4, EP300, EPHA3, EPHA5, EPHA7, EPHB1, EPHB4, EPHB6, ERBB2, ERBB3, ERBB4, ERCC1, ERCC2, ERCC3, ERCC4, GALNT17, KMT2A, MCL1, MDM2, MDM4, MED12, MEF2B, MEN1, MET, MITF, MLH1, MMP2, MN1, MPL, MRE11, MSH2, MSH6, MST1R, MTOR, MTR, MTRR, MUC16, MUTYH, MYC, MYCL, MYCN, MYD88, MYH11, MYH9, NBN, NCOA1, NCOA2, NCOA4, NF1, NF2, NFE2L2, NFKB1, NFKB2, NFKBIA, NIN, TNFAIP3, TNFRSF14, TNK2, TOP1, TP53, TP63, TPR, TRIM33, TRIP11, TRRAP, TSC1, TSC2, TSHR, TYK2, UBR5, USP9X, VHL, WAS, WT1, XPC, XPO1, ZNF384, ZNF521

Column: pone.0194790.s001.docx-0-S1_Table_SmartGen_Whole_Exon_421_Gene_Cancer_Panel_3
Genes (79): ERCC5, ERG, ESR1, ETS1, ETV1, ETV4, EXT1, EXT2, EZH2, FANCA, FANCC, FANCD2, FANCE, FANCF, FANCG, FANCL, FAS, FBXW7, FGF10, FGF14, FGF19, FGF23, FGF3, FGF4, FGF6, FGFR1, FGFR2, FGFR3, FGFR4, FH, FLCN, FLI1, FLT1, FLT3, FLT4, FN1, FOXA1, FOXL2, NKX2-1, NLRP1, NOTCH1, NOTCH2, NOTCH4, NPM1, NRAS, NTRK1, NTRK2, NTRK3, NUMA1, NUP214, NUP93, NUP98, PAK3, PALB2, PARP1, PAX3, PAX5, PAX7, PAX8, PBRM1, PBX1, PDGFRA, PDGFRB, PDK1, PGAP3, PHOX2B, PIK3C2B, PIK3CA, PIK3CB, PIK3CD, PIK3CG, PIK3R1, PIK3R2, PIK3R3, PIM1, PKHD1, PLAG1, PLCG1, TENT5C
